Paper: PMC6500105
Gene lists read by software from the paper's tables and supplementary files (Rummagene). Names were converted to human gene symbols, whatever the organism studied; row order is not kept.

Column: medscimonit-25-3090.nxml--Antibody_name
Caption: levels. The names, source, and dilutions of the primary antibodies used are shown in **Table 2**  The primary antibodies used in Western blotROCK1ROCK2LIMK1p-LIMK1MMP-2GAPDH
Genes (5): ROCK2, GAPDH, LIMK1, MMP2, ROCK1
